Gene lists read by software from the paper's tables and supplementary files (Rummagene). Names were converted to human gene symbols, whatever the organism studied; row order is not kept.

Genes (9): AP3B2, ARID3B, CUL9, FOXP4, KATNAL1, NCR2, SH3GL3, TRERF1, USPL1
Column: 12711_2021_Article_692.nxml--SNP_location
Caption: Figures 3 and 4 present the GWAS results of this study and Tables **5**  Most significant (in italics) and suggestive SNPs in identified vQTL for litter size variabilityaIntronGANCVPS39NoneaNon-codingNRN1CUL9ADGRF1; ADGRF5KLF14; TSGA13; COPG2UBE2HAHCYL2SMO

Paper: PMC8722267
